Gene lists read by software from the paper's tables and supplementary files (Rummagene). Names were converted to human gene symbols, whatever the organism studied; row order is not kept.

Genes (6): CUL1 CD74 HLA-DMA HLA-DMB HLA-DRB3 HLA-DRA
Column: Data_Sheet_2.docx-0-Gene_Symbols
Caption: Center (MN, USA) using commercially available TaqMan assays (Table S1 in Supplementary Data Sheet **S2**)  Reagents and samples for quantitative RT-PCR and nCounter-based verification of gene expression are shown  Click here for additional data file

Genes (33): HLA-B HLA-DMB CXCL8 UBE3C B2M IL6 ADRM1 GNG5 IL18 CXCL16 HLA-A HLA-DRA CD58 IL15 ADGRE5 CSF2 HLA-DRB3 HLA-DRB1 RPL38 CAV1 CD83 ICAM3 HLA-F HLA-DMA ADA PSMA4 TNFSF14 APTX TMEM14C KITLG CD74 IL10 DGUOK
Column: Data_Sheet_2.docx-2-Gene_Symbol_NCBI

Genes (30): MAGEB2 CT45A1 CTAGE1 MAGEA4 TTK CTCFL SPANXB1 PASD1 SPA17 MAGEA1 SYCP1 SEMG1 PBK DDX43 TPTE BAGE MAGEA3 SSX1 GAGE1 TMEFF2 MAGEC1 SSX4 MAGEA12 SPO11 ROPN1 CTAG1B PRM1 SPACA3 PRAME MAGEC2
Column: Data_Sheet_4.XLSX-CT_Antigens-SV-BR-1-GM_a_Clinically_Effective_GM-CSF-Secreting_Breast_Cancer_Cell_Line_Expresses_an_Immune_Signature_and_Directly_Activates_CD4_T_Lymphocytes
Caption: To assess transcript expression levels of 279 confirmed or putative CTAs (Data Sheets **S4**)  A list of cancer/testis antigens (CTAs) is provided  Click here for additional data file

Genes (248): POTEG TDRD1 NLRP4 PBK LUZP4 MIA2 CTNNA2 TEX14 OTOA TEX15 DDX43 PAGE4 GAGE7 CT47A3 SLCO6A1 GPATCH2 IGSF11 SPAG6 BAGE4 CEP290 NUF2 CEP55 ADAM2 CTCFL ADAM22 ROPN1L MAGEB17 SSX3 SYCE1 POTEE CT47A9 SPANXN3 PTPN20 GAGE6 CT47A8 SEMG1 ELOVL4 MAGEA9B HSPB9 CT47A6 DDX53 CT47A2 PAGE2B TMEFF1 MAGEA9 TMEM108 TDRD6 TENT5D XAGE5 SPANXN2 LEMD1 SPATA19 ROPN1B LIPI PRAME MAGEA2B SPMAP2 CSAG2 XAGE1A ADAM21 TSSK6 ARMC3 ODF4 COX6B2 TFDP3 REC114 BAGE MAGEC2 RBM46 SSX5 FAM133A TMEFF2 TAF7L SPANXA1 PRAMEF11 SPANXC CTAGE1 CT47B1 CT47A1 GAGE12E KIF2C CIMAP1A MAGEB3 OIP5 ATAD2 MAGEA12 NXF2B TSPY2 CT47A4 SYCP1 SPAG8 SPAG9 POTEC SSX7 CT45A1 AKAP3 PAGE3 CTAG1B GAGE13 GPAT2 MPHOSPH10 BLTP2 XAGE1B PRAMEF1 SPA17 SSX4B DPPA2 ZNF165 TSGA10 MORC1 ODF1 HORMAD1 PAGE1 FMR1NB LY6K MAGEA8 SYCE1L CPXCR1 IL13RA2 CCDC110 GAGE2A ADAM20 CBLL2 TEX101 PAGE5 MAGEA2 MAGEB10 MAGEA1 CAGE1 ODF2 XAGE2 IMP3 PRSS50 CALR3 MAGEB1 MAGEA11 SPAG4 MAGEA4 GAGE5 CIMAP1C RGS22 GAGE12B POTEH CT47A10 BAGE3 FTHL17 PRM2 MAGEC3 SPANXD MAGEB18 NOL4 CRISP2 ANKRD45 SAGE1 ADAM28 SPANXN1 CT47A11 BRDT GAGE12F CNOT9 PRM1 CT47A5 CT47A7 CT55 TTK GAGE12C CT45A3 GAGE8 MAEL EPPIN KIF20B XAGE3 ATAD2B ARX SPEF2 GAGE12D GAGE12H CT47A12 PRSS54 SPACA3 TULP2 GAGE12I CABYR MAGEC1 POTED DDX5 TSPY3 ADAM29 KNL1 ODF2L CCDC62 KDM5B PIWIL2 ACRBP GAGE10 CT45A6 SSX4 MAGEB16 DKKL1 ROPN1 GAGE12J MAGEB2 NXF2 BAGE5 TEX38 CIMAP1D FATE1 POTEA TPTE FBXO39 GAGE1 SPANXB1 MAGEA3 SPAG17 CTAG1A PASD1 SSX2B TPTE2 SPANXA2 CT45A5 GAGE12G AKAP4 ADAM23 CCDC33 SPAG1 DCAF12 MAGEA6 CSAG1 CTAG2 SPO11 SUN5 LDHC RNF17 ACTL8 MAGEB6 SPANXN4 PLAC1 SSX2 GAGE4 SSX1 POTEB PAGE2 MAGEB5 MAGEB4 SPANXN5 CT45A2 MAGEA10 IHO1
Column: Data_Sheet_4.XLSX-CT_Antigens-Unnamed_2
Caption: To assess transcript expression levels of 279 confirmed or putative CTAs (Data Sheets **S4**)  A list of cancer/testis antigens (CTAs) is provided  Click here for additional data file

Genes (228): NUF2 CT45A5 CCDC110 ODF2 SPANXN4 POTEC MAGEA2 CT47A9 GAGE13 PAGE4 ADAM2 PTPN20 TEX15 BAGE ZNF165 SPAG4 DNAJB8 SPANXA1 TTK MAGEB2 SPANXN5 TEX101 MAGEC2 NXF2B IHO1 MAGEB4 TPTE REC114 BAGE5 SLCO6A1 SPAG9 SPEF2 PIWIL2 SPMAP2 PAGE2 DDX53 CT55 MIA2 BLTP2 KNL1 AKAP4 BAGE4 CEP290 SSX5 CCDC62 NLRP4 OTOA HORMAD2 TAF7L CT45A1 TSGA10 POTEH CBLL2 MAGEA10 IL13RA2 CAGE1 CT47A10 CT47A6 GAGE12J LUZP4 TDRD1 TEKT5 BRDT CT47A7 DKKL1 KDM5B FAM133A TMPRSS12 SPANXA2 COX6B2 TMEM108 SSX3 CT47A4 CTAGE1 CT45A3 PASD1 NXF2 CCDC83 MAGEA8 GAGE5 PRM1 CALR3 RGS22 MAGEC3 TEX14 SYCP1 MAGEA12 CIMAP1A SPAG1 GAGE12F SSX1 SPANXD SPANXN1 AKAP3 CTNNA2 DMRT1 DPPA2 SSX7 GAGE12C CTCFL IGSF11 MAGEA3 GAGE7 CT47A2 FATE1 XAGE3 CT45A6 SPANXN3 GAGE12E MAGEA4 ROPN1 OIP5 CT47A1 ANKRD45 XAGE1B GAGE12B SYCE1 ELOVL4 GAGE12I GPAT2 RBM46 LDHC TFDP3 MAGEA2B EPPIN KIF2C FTHL17 PAGE1 ARX CEP55 CT47A8 MAGEA6 MAGEA1 MAGEB5 TSSK6 CT47A11 HORMAD1 FMR1NB NR6A1 PRAME MAGEB6 GAGE8 CSAG1 SEMG1 DCAF12 DDX43 PLAC1 MAGEB1 PAGE5 SPAG6 MAGEC1 KIF20B SSX2 PRSS50 GAGE2A MAGEB3 SPAG17 SPANXB1 PAGE3 SPANXN2 GAGE12H SPACA3 GAGE4 SPANXC TDRD6 TMEFF2 CABYR PAGE2B ODF1 GAGE12G ACTL8 NOL4 CT47A5 SPO11 POTEE GAGE1 POTED XAGE5 CSAG2 ODF4 MORC1 XAGE2 CTAG2 LEMD1 TSPY3 CT45A2 CTAG1A GPATCH2 CTAG1B TENT5D ARMC3 ATAD2 SAGE1 PRM2 MAGEA9 MAGEA11 POTEA TULP2 TMEFF1 RNF17 SPA17 BAGE3 POTEB CNOT9 FBXO39 PRSS55 SSX4B CCDC33 TSPY2 CT47B1 LIPI LY6K GAGE12D PBK CPXCR1 GAGE6 MAEL SPATA19 TPPP2 HSPB9 CT47A3 ACRBP SSX4 PRSS54 ADAM29 POTEG SPAG8 CRISP2
Column: Data_Sheet_4.XLSX-CT_Antigens-Unnamed_3; Data_Sheet_4.XLSX-CT_Database-Unnamed_1
Caption: To assess transcript expression levels of 279 confirmed or putative CTAs (Data Sheets **S4**)  A list of cancer/testis antigens (CTAs) is provided  Click here for additional data file

Genes (257): SYCE1L NUF2 PTPN20 MAGEB16 IGSF11 DMRT1 OTOA CT47A9 GAGE10 BAGE3 XAGE3 ARMC3 POTEH MAGEB4 CRISP2 CCDC83 HSPB9 NXF2B NOL4 NXF2 SPANXN2 SPA17 CCDC110 CSAG1 CT47A3 CT55 ACTL8 TDRD1 AKAP4 ROPN1L GAGE5 CT47A8 TEX101 DPPA2 ANKRD45 MAEL SSX4B PRSS54 CABYR LIPI ADAM28 TENT5D SSX4 GAGE13 PAGE1 OIP5 CSAG2 ROPN1B SSX1 SPAG8 GAGE12E PAGE4 ODF4 SSX7 TAF7L ADAM21 PBK ADAM22 LEMD1 CT45A1 SPANXC CIMAP1A GAGE6 SUN5 NR6A1 SYCP1 GAGE12F ATAD2 ROPN1 SPANXB1 DDX5 COX6B2 SSX3 DDX53 XAGE2 MORC1 AKAP3 CTAGE1 ACRBP DNAJB8 POTEG SPAG17 TSGA10 MAGEC2 ADAM2 CT45A2 CTNNA2 IMP3 KNL1 XAGE1B SYCE1 ODF1 PRM1 DKKL1 GAGE7 MAGEB10 LDHC CT45A6 CEP55 FSIP1 CTAG2 CT47A5 MAGEB5 FMR1NB SPATA19 SPMAP2 PAGE5 TULP2 GAGE4 PRSS55 LUZP4 SPACA3 PRSS50 MAGEB18 SSX2 TEKT5 CT47A11 CBLL2 CT47A10 TPPP2 CIMAP1D MAGEA4 SPO11 PRAMEF1 FATE1 XAGE5 PRAMEF11 FBXO39 GAGE1 IHO1 NLRP4 TMEM108 POTEB BAGE4 HORMAD1 SPANXA2 KDM5B MAGEA6 EPPIN CT47B1 GAGE12B BAGE TMEFF1 DCAF12 GAGE12J PAGE2 GAGE12D ADAM20 BLTP2 MAGEB3 CTCFL SPANXN3 ARX ZNF165 CT47A6 GAGE8 CCDC62 SPANXN5 HORMAD2 PASD1 ELOVL4 MAGEA9B MPHOSPH10 MAGEA10 CCDC33 TTK TEX38 PAGE2B CIMAP1C BAGE5 TPTE2 ODF2 CT45A5 TMEFF2 ATAD2B TEX15 SLCO6A1 MAGEB6 MIA2 POTEE REC114 SPEF2 KIF20B PIWIL2 SPAG6 MAGEC3 FAM133A POTED PRM2 MAGEA3 PRAME POTEC CTAG1B GAGE12H TSPY2 LY6K CT45A3 SPAG4 MAGEA11 MAGEA8 ODF2L MAGEB2 GAGE2A CT47A2 ADAM23 MAGEA9 TSPY3 SPANXN4 GPAT2 TSSK6 MAGEA12 GAGE12C BRDT CT47A12 TMPRSS12 POTEA CT47A7 RNF17 TPTE KIF2C IL13RA2 SEMG1 MAGEA2B RGS22 CT47A1 SPAG1 PAGE3 CNOT9 CTAG1A CALR3 PLAC1 MAGEB17 MAGEA2 MAGEA1 RBM46 SPANXA1 ADAM29 GPATCH2 CAGE1 SPANXN1 CT47A4 MAGEC1 CPXCR1 TEX14 SSX5 FTHL17 CEP290 TFDP3 SPAG9 GAGE12G XAGE1A DDX43 GAGE12I TDRD6 SPANXD SAGE1 MAGEB1
Column: Data_Sheet_4.XLSX-CT_Antigens-Unnamed_6
Caption: To assess transcript expression levels of 279 confirmed or putative CTAs (Data Sheets **S4**)  A list of cancer/testis antigens (CTAs) is provided  Click here for additional data file

Genes (263): FMR1NB MAGEB17 MAGEA11 SPANXC CCDC110 HSPB9 CAGE1 PIWIL1 MAGEA9B CT47A11 EPPIN ADAM29 RBM46 PAGE1 TSSK6 PAGE2B MAGEB16 LEMD1 XAGE3 SPATA19 MAGEB5 TMEFF2 CSAG1 MAGEA8 SYCP1 CNOT9 GAGE13 MAGEA4 SSX5 ATAD2 ACTL8 SPANXA2 MPHOSPH10 GAGE10 TTK GAGE8 TPPP2 SSX4 ODF1 TFDP3 ADAM20 CCDC83 CT47A10 CEP55 HORMAD1 POTEB MAGEB10 MAGEA2 BAGE5 PLAC1 PIWIL2 SPANXN5 SPAG9 SPA17 CT47A2 ROPN1B PASD1 LIPI NXF2B CABYR POTEE GAGE4 KDM5B NUF2 TEX14 PRSS54 SPANXB1 LYPD6B XAGE1B RHOXF2 ELOVL4 MAGEA12 ARX DMRT1 CT47A9 ARMC3 TSGA10 CSAG2 CBLL2 OTOA CT45A1 MAGEB2 FTHL17 FATE1 TMEM108 SAGE1 IHO1 SPAG6 GOLGA6L2 SSX1 TDRD6 DNAJB8 CALR3 SPANXN1 MAGEA3 CT47A7 FSIP1 MAGEC1 SPANXA1 ADAM21 CCDC62 CCDC33 CT47A12 CT47A8 SPAG17 CPXCR1 PRAMEF1 CT47A3 AKAP3 SPANXN2 SPMAP2 CT47A4 GPAT2 CT47B1 SPAG4 TEX101 ODF2L NR6A1 MAGEB3 IGSF11 SPEF2 HEMGN ZNF165 MAGEB1 CT45A3 MAGEA1 MORC1 MAGEA9 FAM133A GPATCH2 TSPY1 KIF2C SPANXN3 DCAF12 CIMAP1A PAGE5 NXF2 GAGE12G MAGEA6 DDX43 ROPN1L PTPN20 TSPY3 CT45A5 POTED LUZP4 CTAG1A TDRD1 GAGE12E CTAG2 SSX2B PBK SPANXD MAGEA2B SPAG8 CT55 PRAME ANKRD45 SEMG1 NOL4 TEKT5 TMEFF1 MAGEB18 GAGE5 MAGEB6 TPTE2 POTEA ODF2 CRISP2 MAGEC2 CT47A1 KNL1 BAGE PRM2 MAGEC3 IL13RA2 MIA2 BRDT CT83 POTEH GAGE12I GAGE1 GAGE2A ADAM28 DKKL1 TAF7L GAGE12C GAGE6 SPO11 PRSS55 CT47A6 POTEC KIF20B MAGEB4 AKAP4 PRSS50 CIMAP1C SSX7 SPANXN4 SYCE1 SSX4B SPACA3 TEX38 GAGE12D TPTE DDX53 CEP290 XAGE2 ATAD2B CTAGE1 COX6B2 NLRP4 GAGE7 PAGE2 FBXO39 PRAMEF11 GAGE12B PAGE4 HORMAD2 PAGE3 IMP3 OIP5 RGS22 SYCE1L CTAG1B MAEL REC114 TSPY2 TEX15 LY6K ACRBP POTEG BAGE3 RNF17 SSX2 PRM1 GAGE12H ADAM2 ROPN1 GAGE12F CT45A2 TULP2 CT45A6 CIMAP1D SLCO6A1 BLTP2 CTNNA2 TMPRSS12 SUN5 TENT5D XAGE5 ADAM22 CTCFL SPAG1 MAGEA10 DPPA2 BAGE4 DDX5 GAGE12J ODF4 CCNA1 CT47A5 LDHC
Column: Data_Sheet_4.XLSX-CT_Antigens-Unnamed_7
Caption: To assess transcript expression levels of 279 confirmed or putative CTAs (Data Sheets **S4**)  A list of cancer/testis antigens (CTAs) is provided  Click here for additional data file

Genes (263): SPAG1 MAGEB2 CTAG1A MAGEC2 PAGE3 PAGE2 POTEE PASD1 CSAG2 POTED CT83 SPEF2 MAGEA12 TAF7L DCAF12 BAGE3 PRAMEF1 MAGEB6 SSX4B CCDC62 IL13RA2 LY6K TEX15 MAGEB10 XAGE3 SPAG17 MPHOSPH10 POTEC TTK SSX2B NUF2 CCDC33 SSX5 KIF2C SAGE1 GAGE6 CT47A9 GAGE13 CT47A10 TEX14 MAGEB4 SPANXA2 MAGEB5 NOL4 PAGE4 CCNA1 XAGE5 ARX HORMAD2 MAGEA4 IHO1 COX6B2 PRM1 CIMAP1D CTAGE1 GAGE8 PBK PIWIL1 CSAG1 CT45A2 CT47A8 CTNNA2 CT45A6 ACTL8 SLCO6A1 TEX101 IGSF11 SYCE1 PRM2 TMEM108 TULP2 SPAG9 OTOA SSX4 TEKT5 NXF2 KNL1 PRSS55 CT47A7 ADAM21 DKKL1 SPMAP2 CAGE1 BAGE4 CEP55 LEMD1 ADAM2 CTAG2 MAEL GAGE12E GAGE2A ADAM23 SPANXN2 FMR1NB SSX7 MAGEC3 POTEH EPPIN CCDC110 CT47A4 TFDP3 CEP290 MIA2 MAGEA2 SPATA19 TPTE2 ADAM28 POTEB CIMAP1C GAGE12J FTHL17 TENT5D SPAG4 DMRT1 TSSK6 SYCP1 ARMC3 CALR3 MAGEB1 HEMGN KDM5B AKAP3 IMP3 ZNF165 FSIP1 GAGE4 PRSS50 HORMAD1 ODF2 CBLL2 MAGEA9 CNOT9 CT47A1 SPANXD MAGEA9B GAGE12G CT45A3 MAGEB17 DPPA2 ANKRD45 PAGE1 ODF4 LYPD6B NLRP4 FATE1 ROPN1L ATAD2B MAGEB16 DDX53 SPACA3 MAGEA11 NR6A1 MAGEA10 HSPB9 PTPN20 CPXCR1 SPANXN4 SPA17 CT45A5 GAGE12H CT47A11 SYCE1L PLAC1 PIWIL2 DDX43 DNAJB8 AKAP4 ELOVL4 SSX2 ATAD2 GAGE12B KIF20B SPANXC TPPP2 FAM133A SPANXN5 RHOXF2 TSGA10 RGS22 GAGE7 TSPY3 GPATCH2 LIPI GAGE12D TPTE CCDC83 RBM46 NXF2B GAGE10 CIMAP1A PRAME PRSS54 XAGE2 TDRD1 REC114 GOLGA6L2 SPAG8 PRAMEF11 POTEG POTEA DDX5 LUZP4 MAGEA2B FBXO39 SPANXA1 SPANXN3 CTCFL GAGE12C SPO11 ACRBP PAGE5 MAGEA8 RNF17 BRDT ODF2L ADAM29 XAGE1B MAGEB18 CT47A12 CT55 OIP5 MORC1 TMEFF1 CT47A2 MAGEC1 SUN5 TEX38 SSX1 MAGEB3 CTAG1B ODF1 CRISP2 GAGE12F TMPRSS12 ROPN1 SPAG6 CABYR PAGE2B SPANXB1 TDRD6 BAGE TSPY1 ROPN1B ADAM22 GAGE1 GPAT2 CT45A1 BAGE5 CT47B1 ADAM20 GAGE5 TSPY2 BLTP2 SEMG1 TMEFF2 MAGEA1 MAGEA6 CT47A3 CT47A5 GAGE12I SPANXN1 LDHC MAGEA3
Column: Data_Sheet_4.XLSX-CT_Antigens-Unnamed_9
Caption: To assess transcript expression levels of 279 confirmed or putative CTAs (Data Sheets **S4**)  A list of cancer/testis antigens (CTAs) is provided  Click here for additional data file

Genes (245): GAGE7 MAGEC1 CTAG1B SPO11 BRDT GAGE10 ACTL8 TMEFF1 FSIP1 ARX PAGE3 CNOT9 FBXO39 MAGEC2 ADAM2 OIP5 TMEFF2 MAGEB16 TEKT5 SSX5 ADAM28 CCDC83 ODF1 SPANXN2 TSSK6 ADAM29 GAGE12I CCDC62 SPANXN4 NOL4 ATAD2B MAGEB10 SPAG17 TSPY2 SUN5 HORMAD1 LYPD6B MPHOSPH10 SPAG1 POTEH CTAGE1 SPA17 POTED ELOVL4 MAGEB4 XAGE1B SSX2 LUZP4 ODF2 PAGE1 SPANXC MAGEA10 POTEG MAGEA2B GAGE12J RNF17 TPTE2 ZNF165 LY6K PRSS54 TMPRSS12 ADAM22 PRSS55 CTAG1A BAGE4 NXF2B MAGEC3 CIMAP1D CALR3 NXF2 FATE1 SYCE1 CT47A1 PRAME ADAM20 ROPN1L ACRBP DDX43 TENT5D SPAG6 CSAG2 MAGEA9 MAGEB6 CCNA1 CAGE1 SPAG9 TAF7L IGSF11 LEMD1 GAGE12G TEX14 SPATA19 PLAC1 CBLL2 DCAF12 SSX4 CT47A7 GAGE12C POTEA IHO1 GAGE12H TFDP3 GAGE12F EPPIN SPANXN5 LDHC MAGEB5 RBM46 COX6B2 GAGE12D MAGEA6 KIF2C BAGE IL13RA2 NUF2 CCDC33 PAGE4 SYCP1 DKKL1 DDX53 MAGEA9B XAGE5 GAGE8 SEMG1 FAM133A SSX4B HSPB9 CSAG1 DMRT1 CTNNA2 SPANXB1 SPAG8 POTEB CPXCR1 GAGE6 AKAP4 SPAG4 GAGE12E MAGEA12 DDX5 CCDC110 POTEE FMR1NB MAGEA8 TPTE ODF2L CIMAP1A SPMAP2 MAGEA2 MAGEB2 RHOXF2 PAGE2 CEP290 SYCE1L PRM2 BLTP2 TTK CEP55 TSPY3 MAEL MORC1 OTOA ARMC3 PBK CTAG2 ADAM23 GAGE4 PAGE5 MAGEB1 SAGE1 HORMAD2 GPATCH2 GPAT2 CIMAP1C PRSS50 DPPA2 CT45A6 REC114 SPANXA2 SSX7 BAGE3 SPANXD GAGE1 TMEM108 MAGEA1 CRISP2 MAGEA3 CT45A1 MAGEA4 CT47A6 HEMGN TSPY1 ATAD2 POTEC SSX1 SPEF2 CT45A5 PRAMEF1 FTHL17 IMP3 PIWIL2 KIF20B RGS22 PASD1 ROPN1B MAGEB18 KDM5B PIWIL1 PRM1 ROPN1 TPPP2 DNAJB8 TEX15 GAGE5 SPANXA1 NLRP4 TDRD1 SPANXN3 TSGA10 SPANXN1 XAGE3 BAGE5 TULP2 LIPI NR6A1 MAGEB3 TDRD6 XAGE2 ADAM21 SLCO6A1 SPACA3 PTPN20 GAGE12B TEX101 CABYR ANKRD45 ODF4 CTCFL CT55 PAGE2B MAGEA11 GAGE2A CT83 PRAMEF11 AKAP3
Column: Data_Sheet_4.XLSX-CT_Antigens-Unnamed_10
Caption: To assess transcript expression levels of 279 confirmed or putative CTAs (Data Sheets **S4**)  A list of cancer/testis antigens (CTAs) is provided  Click here for additional data file

Genes (121): TTK SYCP1 PRSS50 CTNNA2 TEX15 OIP5 SPMAP2 PRSS55 CT55 ATAD2 EPPIN TPPP2 SPAG8 ODF1 DCAF12 ADAM29 OTOA IGSF11 NLRP4 LDHC PAGE5 CCDC62 SPO11 RBM46 CNOT9 CT45A1 BAGE CABYR DKKL1 CCDC83 ANKRD45 SPA17 SEMG1 TMPRSS12 FBXO39 CPXCR1 TENT5D CTAGE1 ACTL8 RGS22 CTCFL ODF2 NR6A1 TMEM108 NOL4 DMRT1 HEMGN PBK FATE1 AKAP4 AKAP3 KIF20B CALR3 TSGA10 LIPI TEX14 ARMC3 MAGEC1 MORC1 SPAG17 FTHL17 HORMAD1 SAGE1 CSAG1 ARX CEP290 KDM5B GPATCH2 COX6B2 SLCO6A1 MAEL CAGE1 CCDC33 PLAC1 ODF4 SYCE1 FMR1NB SPAG4 ACRBP KIF2C DPPA2 DNAJB8 LUZP4 SPACA3 PASD1 SPAG9 ADAM2 SPAG1 TDRD1 FAM133A DDX53 CCDC110 BRDT TFDP3 TSSK6 ELOVL4 SPATA19 LYPD6B LEMD1 HSPB9 SPEF2 PRAME PRSS54 TAF7L ZNF165 SPAG6 IHO1 TSPY1 CIMAP1A DDX43 TULP2 MAGEC2 GPAT2 TEX101 CEP55 LY6K ROPN1 NXF2 TPTE CBLL2 PTPN20
Column: Data_Sheet_4.XLSX-CT_Database-Cancer_Testis_Antiges_as_listed_in_the_CT_Database_www_cta_lncc_br_accessed_18_October_2016
Caption: To assess transcript expression levels of 279 confirmed or putative CTAs (Data Sheets **S4**)  A list of cancer/testis antigens (CTAs) is provided  Click here for additional data file

Genes (176): CT47A7 CT45A3 PRSS50 GAGE5 GOLGA6L2 ADAM29 KNL1 MAGEC2 ARMC3 SPAG9 LUZP4 POTEE SSX2B ACRBP COX6B2 ODF1 SYCP1 SEMG1 CT47A6 SPANXN5 SPMAP2 POTED XAGE3 MAGEA1 DMRT1 CT45A5 FBXO39 CCDC83 BAGE3 CIMAP1A SPATA19 MAGEB4 SPANXN2 DCAF12 MAGEA3 CT47A10 BRDT TEKT5 SPO11 FATE1 CT47A1 TPPP2 MORC1 TFDP3 PAGE2 RGS22 PIWIL1 PAGE3 MAGEA4 SPACA3 CT45A1 TDRD6 CT47B1 NUF2 LEMD1 MAGEA12 SPAG1 RBM46 CT83 OTOA CT47A4 REC114 XAGE5 PRSS55 AKAP3 AKAP4 MAGEA11 GAGE1 TEX15 CSAG1 PRAME SLCO6A1 POTEA CT47A5 TDRD1 DDX43 TTK SPA17 MAEL MAGEA8 LDHC OIP5 ACTL8 SAGE1 NXF2 DNAJB8 KDM5B TEX101 CEP290 HORMAD1 IGF2BP3 POTEC TULP2 LOC100533997 MAGEB1 BAGE5 SPANXD MAGEB3 CT47A2 LY6K CAGE1 MAGEB5 CCNA1 POTEH SSX3 SSX1 CT47A11 FMR1NB CABYR XAGE1B ROPN1 CTAGE1 PASD1 CPXCR1 SPANXB1 CT45A6 ATAD2 TPTE EPPIN CT55 MAGEB2 TAF7L NR6A1 PRM1 SPAG17 POTEG XAGE2 FTHL17 HEMGN PRM2 MAGEA6 MAGEB6 CCDC110 RHOXF2 GAGE6 DKKL1 CT47A9 CRISP2 SPANXN3 CT45A2 CT47A3 CTCFL CBLL2 TMPRSS12 PRSS54 PAGE1 SPANXN1 ADAM2 PAGE4 BAGE HORMAD2 SPANXN4 CTAG2 KIF2C PAGE5 SYCE1 BAGE4 PAGE2B ZNF165 MAGEA10 DDX53 CCDC33 PLAC1 POTEB LIPI SPAG8 SPAG6 PBK HSPB9 MAGEC3 MAGEC1 IHO1 CT47A8 DPPA2 ODF4 CALR3
Column: Data_Sheet_4.XLSX-CT_Database-Unnamed_3
Caption: To assess transcript expression levels of 279 confirmed or putative CTAs (Data Sheets **S4**)  A list of cancer/testis antigens (CTAs) is provided  Click here for additional data file

Genes (248): ROPN1L TPTE2 SSX1 GAGE12F CTAG1B PAGE4 ROPN1 POTEH POTEC LIPI CTNNA2 MAGEC3 CT45A6 SPANXA1 SPA17 SPANXN3 MAGEA10 SPANXN4 GAGE5 BAGE5 REC114 CAGE1 TDRD6 SSX4 CTCFL CT47A7 ROPN1B KIF20B BAGE3 FATE1 MORC1 ADAM23 MAGEB10 OIP5 MAGEB16 ADAM29 PBK CCNA1 MAGEA2 SPANXA2 POTEB HORMAD1 CT45A3 DNAJB8 KIF2C ANKRD45 GPAT2 MAGEA1 MAGEB2 TMEM108 MPHOSPH10 CT83 PAGE3 BLTP2 EPPIN PASD1 GAGE12C GAGE12D PRSS50 TSPY1 CT45A2 GAGE7 OTOA FTHL17 CT47A1 DKKL1 LUZP4 PLAC1 TMEFF2 XAGE5 RNF17 CBLL2 MAGEB1 TEX14 NLRP4 IGSF11 FMR1NB MAGEA11 SPAG8 MAGEB6 DCAF12 ADAM2 MAGEA6 PRM2 SPAG6 PAGE2B TDRD1 SPATA19 NOL4 SPAG17 SPACA3 CIMAP1A GPATCH2 LDHC CT55 ELOVL4 SSX5 SPANXD GAGE4 CEP290 ZNF165 DDX5 GAGE2A SSX2 PTPN20 PIWIL1 PRAME ACTL8 ADAM20 IL13RA2 TULP2 MAGEB5 TFDP3 CCDC110 CTAG1A ARMC3 GAGE6 MAGEC2 PRM1 MAGEA9 CTAGE1 MAGEA3 KDM5B NXF2B PRAMEF11 TENT5D ATAD2B FAM133A SYCP1 CEP55 SYCE1 XAGE3 CCDC33 TSGA10 TSSK6 MAGEC1 DDX53 CABYR MAGEB4 TEX101 DPPA2 PRAMEF1 SLCO6A1 RBM46 POTEG DDX43 TEKT5 FBXO39 PAGE2 GAGE12E IHO1 AKAP4 TSPY3 GAGE8 LEMD1 CT45A5 RHOXF2 SAGE1 NXF2 POTEA CTAG2 XAGE1B TMPRSS12 CSAG1 XAGE2 MAGEA4 PRSS55 CPXCR1 CSAG2 ADAM22 SYCE1L AKAP3 HEMGN BRDT TEX15 TTK ODF4 NR6A1 LY6K BAGE4 CCDC62 GAGE1 TSPY2 DMRT1 HORMAD2 SPANXN1 TPTE TPPP2 MAGEB3 CT47A5 COX6B2 MAGEA8 SSX4B SPANXN2 ODF2L ATAD2 CCDC83 LYPD6B GAGE12J MIA2 ACRBP RGS22 MAGEA2B SPAG9 SPANXN5 ADAM21 CALR3 SPMAP2 ODF2 GAGE12H PRSS54 SPANXC SPO11 SPAG4 MAEL SUN5 BAGE MAGEA9B SSX7 CNOT9 ODF1 PAGE5 SPAG1 GAGE10 GAGE12G POTED CT45A1 MAGEA12 GAGE12B POTEE IMP3 TAF7L SPANXB1 HSPB9 SPEF2 CRISP2 PIWIL2 CIMAP1C ADAM28 SEMG1 TMEFF1 ARX PAGE1 NUF2 GAGE12I MAGEB18 CIMAP1D FSIP1
Column: Data_Sheet_4.XLSX-HumanHT12_v4_BeadChip-GENE_SYMBOL_NCBI
Caption: To assess transcript expression levels of 279 confirmed or putative CTAs (Data Sheets **S4**)  A list of cancer/testis antigens (CTAs) is provided  Click here for additional data file

Genes (246): IGSF11 EPPIN GAGE7 ADAM29 GAGE4 POTED OTOA BAGE4 TTK GAGE5 TPTE SYCE1 TULP2 REC114 CSAG2 PRM2 MAGEA10 GAGE10 PAGE5 CALR3 DKKL1 POTEG PRM1 SSX5 DPPA2 NXF2B FAM133A LY6K SPANXN3 TPPP2 CT45A1 PAGE2B RGS22 TSPY1 PAGE2 CTAG1B POTEH SYCE1L FMR1NB SUN5 BRDT SPANXN2 XAGE5 CRISP2 ODF2L SSX4B SPAG17 PASD1 TDRD1 SPATA19 TPTE2 XAGE1B SYCP1 SPEF2 ODF2 PRAME CCDC62 TMEFF2 FATE1 ADAM23 GPAT2 PAGE3 SPO11 DDX5 TEKT5 PIWIL2 NXF2 IMP3 TEX101 RHOXF2 PAGE4 CEP290 CCDC110 ZNF165 CTCFL ADAM22 DNAJB8 CCDC33 GAGE12D TSPY2 CNOT9 SAGE1 ARMC3 POTEB GAGE12B SSX4 GAGE2A MAGEA1 MPHOSPH10 MAGEA9 CTAG1A PRSS54 GAGE12C MIA2 MAEL TAF7L RBM46 ROPN1 MAGEB16 CBLL2 ATAD2 LYPD6B GAGE12F TEX14 MAGEA9B PAGE1 HEMGN CABYR GAGE12I KDM5B CT83 SPANXB1 CCNA1 MAGEB4 MAGEA2 POTEE MAGEC1 BAGE5 CIMAP1D MAGEC3 MAGEA11 SPANXD SPMAP2 CT55 MAGEA3 GAGE1 XAGE3 HORMAD2 ROPN1L CT45A6 XAGE2 MAGEA6 ACRBP SSX7 LDHC OIP5 MAGEB1 PRSS55 ANKRD45 PBK BLTP2 DMRT1 SPANXA1 MAGEB6 GPATCH2 MAGEC2 MAGEB10 ATAD2B DDX43 SPAG9 TSSK6 KIF20B ADAM20 IHO1 NR6A1 LUZP4 AKAP4 ODF4 CTAG2 CIMAP1A SPANXN5 ARX ADAM2 HORMAD1 PRAMEF11 MAGEA4 SPAG1 NLRP4 MAGEA2B CTAGE1 CPXCR1 GAGE12H CT47A7 TMPRSS12 MAGEB5 SPAG8 PIWIL1 FBXO39 GAGE8 CTNNA2 PTPN20 TEX15 NOL4 CT47A1 HSPB9 LEMD1 SPANXC KIF2C SPANXA2 BAGE3 SSX2 MAGEB18 MAGEA12 LIPI DCAF12 TSGA10 ROPN1B POTEC ODF1 SSX1 CSAG1 CT45A5 SPA17 MAGEB3 ELOVL4 GAGE12E TSPY3 AKAP3 PRSS50 RNF17 ADAM21 GAGE6 DDX53 PRAMEF1 SPANXN1 CAGE1 CEP55 MAGEA8 GAGE12G CIMAP1C SPANXN4 COX6B2 FSIP1 MAGEB2 TMEFF1 SPAG4 TENT5D TDRD6 TFDP3 CT47A6 SPACA3 BAGE CCDC83 IL13RA2 SLCO6A1 TMEM108 NUF2 MORC1 ACTL8 PLAC1 ADAM28 GAGE12J SPAG6 SEMG1 POTEA FTHL17
Column: Data_Sheet_4.XLSX-HumanHT12_v4_BeadChip-GENE_SYMBOL_ILMN
Caption: To assess transcript expression levels of 279 confirmed or putative CTAs (Data Sheets **S4**)  A list of cancer/testis antigens (CTAs) is provided  Click here for additional data file

Genes (243): LDHC PRAME GAGE5 GAGE12E LY6K IL13RA2 CCDC33 POTEA TPTE2 MAGEA9B CNOT9 GAGE12F CSAG1 HORMAD1 CT47A7 PIWIL1 MAGEB3 ARMC3 TEKT5 MORC1 PAGE2B ADAM2 CEP290 GAGE1 SPEF2 MAGEB5 NR6A1 BAGE POTEC MAGEA8 ACRBP CIMAP1D ODF1 CTAG1B PASD1 PTPN20 OIP5 MAGEA2 SPANXA1 BLTP2 CT45A6 MAGEC1 ROPN1L GAGE8 FMR1NB SSX4 ROPN1B LYPD6B SYCP1 MIA2 PAGE1 NOL4 BAGE5 AKAP4 MAGEB18 GAGE7 PRAMEF1 DCAF12 GAGE12I BAGE4 MAGEB1 MAGEA3 TSGA10 MAGEA6 GAGE4 CCDC110 MAGEC3 FSIP1 ODF4 LIPI CTCFL AKAP3 GAGE6 NXF2B SSX4B RHOXF2 ROPN1 POTEG CABYR OTOA KDM5B PAGE4 XAGE3 SEMG1 TENT5D MAGEA11 XAGE5 CBLL2 GAGE2A SPA17 XAGE2 MAGEA4 SPAG17 GAGE12H MAGEB10 PBK SYCE1 ADAM21 SPAG6 SSX7 MAGEA12 ANKRD45 CSAG2 TDRD1 ELOVL4 NLRP4 GAGE12D TFDP3 TEX101 CEP55 TEX15 TSSK6 TTK MAGEC2 SPANXN1 CT45A1 ACTL8 KIF2C SPANXA2 SPACA3 DMRT1 LUZP4 CIMAP1A PRSS54 XAGE1B IMP3 TSPY1 PRAMEF11 LEMD1 TMEFF2 ODF2 SAGE1 PRSS55 SYCE1L HEMGN SPANXN2 KIF20B SSX5 SPATA19 COX6B2 TAF7L GAGE12G FATE1 CAGE1 TPTE TMEM108 EPPIN ATAD2B PAGE5 SPANXC DDX53 MAGEB4 TSPY2 MAGEA1 MAGEB16 SPO11 TDRD6 CRISP2 SSX2 POTEE PRM2 SPAG1 PRM1 POTEB TSPY3 SPANXN4 GPAT2 BAGE3 MAGEB2 MPHOSPH10 TMEFF1 FTHL17 SPMAP2 TMPRSS12 HORMAD2 ADAM23 DPPA2 SPAG8 CCDC83 CTAG2 RNF17 CT45A5 RBM46 CCDC62 MAGEA10 TULP2 IGSF11 SPANXD CIMAP1C SPANXN5 ZNF165 ADAM22 SLCO6A1 SPAG4 DDX5 MAEL TEX14 HSPB9 ATAD2 FBXO39 DKKL1 CT47A1 SSX1 GPATCH2 NUF2 TPPP2 MAGEB6 CCNA1 SPANXN3 CPXCR1 DNAJB8 DDX43 ADAM28 ADAM29 CALR3 PLAC1 ODF2L MAGEA9 CTAGE1 CTAG1A GAGE12B PIWIL2 GAGE12J SPANXB1 ADAM20 CTNNA2 PAGE3 GAGE12C SPAG9 PRSS50 POTEH ARX NXF2 RGS22 MAGEA2B IHO1 PAGE2 FAM133A BRDT POTED CT47A6 SUN5 GAGE10
Column: Data_Sheet_4.XLSX-HumanHT12_v4_BeadChip-ILMN_GENE; Data_Sheet_4.XLSX-HumanHT12_v4_BeadChip-TargetID
Caption: To assess transcript expression levels of 279 confirmed or putative CTAs (Data Sheets **S4**)  A list of cancer/testis antigens (CTAs) is provided  Click here for additional data file

Genes (111): CD86 CD83 VCAM1 HGF CCL16 HLA-DPB1 CCL3 TNFSF15 IL12B HLA-DQB1 CCL28 TNFSF14 CD40 FLT3LG IL7 IL2 ICAM1 XCL1 IFNG CCL5 IL16 TNFSF11 TNFSF9 IL13 CD74 FASLG CCL11 CCL2 IFNA8 ADA IL10 CCL25 IL4 EFNB2 XCL2 TNFSF18 HLA-DRB1 CD58 IL6 CD48 CSF2 TNFSF4 HLA-DPA1 IL12A CCL1 ICAM3 TNFRSF6B IL23A IFNA10 CCL19 CCL13 IL17A CXCL11 CCL24 CCL26 ADGRE5 HLA-DRB5 B2M IL3 CCL22 CCL20 CD209 CD70 HLA-DMA MADCAM1 HLA-C HLA-DOA HLA-B CCL7 KITLG HLA-F CXCL16 CCL21 CCL27 CXCL8 IL1A CXCL9 CD40LG HLA-DOB CXCL10 CCL17 LAMP3 ICAM2 CCL15 CCL8 CSF1 CXCL13 HLA-DMB IL9 HLA-DRA TNFSF8 IL18 HLA-A HLA-DRB4 CCL18 HLA-DQA1 ICOSLG TNF HLA-DRB3 CCL4 IL21 IL15 CAV1 CCL23 IFNA2 CX3CL1 IL1B MICA HLA-DQA2 CD80 FN1
Column: Data_Sheet_3.XLSX-Immune_Gene_List-SV-BR-1-GM_a_Clinically_Effective_GM-CSF-Secreting_Breast_Cancer_Cell_Line_Expresses_an_Immune_Signature_and_Directly_Activates_CD4_T_Lymphocytes
Caption: database from published reports (41–83) with 111 genes with known immunostimulatory roles (Data Sheet **S3**)  List of genes with immunostimulatory roles and Immune Signature candidates are shown  Click here for additional data file

Genes (22): ADGRE5 TNFSF14 HLA-DRB1 CD83 CD74 KITLG IL10 ADA HLA-DRA CSF2 CXCL8 CD58 IL15 ICAM3 IL18 IL6 B2M HLA-DMB HLA-DMA HLA-F CXCL16 CAV1
Column: Data_Sheet_3.XLSX-Immune_Signature_Candidates-Immune_Signature_Candidates

Genes (31): TNPO1 ERBB2 PDRG1 INTS7 PAK1 SYNE4 SLC35A2 KRT19 STARD3 SHB MTHFD2 DCAF10 PGAP3 ALG8 COL8A1 UBR5 MGAT4A MIEN1 RSF1 ARPC5L CENPN PDCD6 XPOT RFC5 PIGK EIF3H IGFBP5 KRT81 CBX2 H4C8 AZIN1
Column: fimmu-09-00776.nxml--Gene_symbol
Caption: prevent breakage of tolerance. The high-stringency filter applied in this step compared GEO DataSet GSE29**4**  In silico verified candidate TAAsALG8ARPC5LAZIN1CBX2CENPNCOL8A1DCAF10226511_atEIF3HERBB2216836_s_atHIST1H4H208180_s_atIGFBP5INTS7KRT19KRT81MGAT4A226039_at219797_atMIEN1MTHFD2PAK1PDCD6PDRG1PGAP355616_atPIGKRFC5RSF1229885_atSHBSLC35A2STARD3SYNE4TNPO1225765_atUBR5XPOT

Genes (8): PLAC1 PBK CEP55 CABYR OIP5 KIF2C PRAME SPAG1
Column: fimmu-09-00776.nxml--Gene_symbol_NCBI

Genes (556): CLNS1A MED30 ALDH1B1 SLC35A2 PIR HNRNPL TMED3 RRM2B STEAP4 TMX2 PIAS2 ADGRL1 TK1 SEZ6L2 INPP4A NUP210 RNF182 UBB TNS3 GMDS AARS1 NPR3 KIAA1210 TRIB3 CRIP2 TMEM9 AIFM1 PSMD10 DAG1 XPOT SLC25A51 METTL4 TALDO1 THAP12 PSMB7 KRT81 PITX1 GPS1 BLVRB IFT122 DBP ARL4A GRB2 SLC29A4 CD79B ELMO1 MIEN1 FLYWCH2 GLB1 H4C14 INIP PLOD1 SCG2 HACL2 SIVA1 EGFL7 SEPHS2 PSCA PKMYT1 CDK5RAP1 GAPDH SPINT2 LYSMD1 LRRC26 ZNF200 STARD3 RNF213 AQP11 KCTD5 CEMIP KDELR1 NDUFC2 CD36 E2F2 ACP1 TXN GPR37 RFC5 ZNF695 CALCB B9D1 ERP29 CARD16 ACTR1B OXCT1 KITLG INTS7 RHOBTB3 AKR1C2 KRT19 TESC CAT ATF6 LYRM2 TNFRSF11B ARPIN NINJ2 MMP15 PRDX4 OSGIN1 SCAMP5 SYBU PCCB PCDH20 DNASE2 RPL36A ATP10B GAR1 SERPINA5 COXFA4L2 PTK6 HSD17B8 F8A1 IGFBP5 NDUFAF3 DYNLL2 KAT14 OSBPL1A ZNF35 EVPL TFAP2C IFT25 GPT2 MRPS7 SEPTIN6 MAPK8IP2 EBAG9 AKIRIN1 TBL1X GATB EEF1A2 NDUFC1 PALMD LHPP FAF1 ATP6V0E2 DPM1 FBXO10 CYB561 FLAD1 CYSRT1 ADAM15 CHMP2A PODXL2 ERP27 TMEM131 PLEKHB2 COL8A1 MME ANKRD9 ZNF706 APLP1 GSDMC UBR5 RARS2 GALK1 SLC6A9 RAP1GAP IVD GLMP MRRF UST FOLR1 TIMM10 CRIM1 TNPO1 LMNB1 RNASET2 UBE2M TRMT10B NDUFB10 SDSL TIGD7 PLPPR4 SLC31A1 IMPA2 BRINP1 ANAPC11 TEDC1 DBT PCNT DNAJC22 BOLA3 PDCD6 HRK AR H2BC11 CLGN PDRG1 YWHAZ RABGAP1 PXDN SLC47A1 PXMP4 TSTD1 CRABP2 MRPS11 RERG NARS2 SAPCD2 MSRB2 ALDH9A1 CKMT1A DHCR24 DHRS2 JPH3 INTS4 PDXDC1 MAP7 P4HB GINS4 LYPD3 NDUFA8 TIMP2 NR3C2 PAQR4 FUCA2 PIGK CD163L1 DGCR6 SMAD6 SLC35F6 C3orf38 GRHPR GNPTAB AMER1 PYCR1 ANGPT1 AKR1B10 TMEM205 PDIA6 EPB41L1 POP5 SHMT1 DDX28 CD83 TTC13 DGUOK CD99L2 GCHFR RAD51C CLPSL2 MRPL51 MAPK4 DIO2 RCOR2 CDKN2A GRHL2 CDC42SE1 COA1 PLAC1 ALDOA EFNA4 CAMK2G BMP5 IDH1 SNCG RSF1 SMOC1 CNGB1 CERCAM SLC2A4RG OGFOD3 CENPN TRPV6 BEX1 GARIN5A ADSS1 VWA1 AKR1C4 PRELID3B ABHD12 SYNGR1 ZIC2 MAN1B1 MB SCPEP1 NHERF1 ATRAID CALCA CBX2 CGA CPT1C KIAA2013 MAPKAP1 PDE8B DDIT3 PAK1 ITGB1BP1 PDE4D PECR DOLPP1 SLC25A10 TOMM5 MTARC1 FGF21 SLC24A3 ALG8 PRAME PBX3 SPRYD4 EIF4E3 COA5 CDK5RAP2 APIP UBE2L6 NDUFA6 ALDH3B2 L2HGDH LHX2 KLHL35 ZDHHC5 BTF3L4 SCRG1 RAC3 AGT ANOS1 GATD3 ANKRD46 BMP7 MESP1 NOL3 MCTP2 CASP14 ATPAF1 CKMT1B CNFN DIPK1B PABPC1 SRXN1 ATG3 TSPAN4 ZNF467 MINDY4 ALDH3A2 PRDX1 EIF5 MED10 KMT5A TBX1 CENPL USP35 NAA20 PDHB ERBB2 PTGES2 SHB DHRS11 CNOT11 H4C15 AAMDC TSR2 WARS1 ROMO1 TCTN1 SERPINI1 NDUFA1 UTP23 LACTB2 PCSK1N SLC3A2 SIRT5 AARD ZNF664 CCNC CAP2 ACP2 ABCD1 KRT80 COX5B ECHS1 ASCL2 ASS1 CHAC1 TSPAN3 ATP6V1G2 OSTC UBE2I ZNF77 RNF41 FOXC1 G6PD MOCOS SYNE4 HEXA GMPPB TENM4 TMED4 CAMKMT PSPH TSKU CNIH2 SQSTM1 RNFT1 NTNG1 NOMO1 URM1 SWI5 SELENBP1 CA9 KRT86 SLC2A8 AFMID CNTNAP2 DIS3L SSR4 CKS1B SMG8 ZCCHC17 GRAMD1B ATP6AP1 MAL2 RHOF TMEM238 PHGDH LINGO1 ADM2 ARPC5L PRDX2 COX7C LRPPRC ABITRAM SLC48A1 IFI30 LGALS3BP TCAP EXOSC3 GJA5 RNF19A CSMD1 SPTLC3 SUSD2 IL15 KLHL13 STX3 C11orf86 NQO1 SNRPB2 AZIN1 CENPB HMCES HLTF CPS1 TPRG1 TRAPPC6A WWP2 EFEMP1 MVB12B LMO1 CNIH1 MRPL16 H4C8 CLP1 SDHA PPP2R2C ZNF777 ASPSCR1 FADS2 FRMPD1 MKKS NXPH4 STRBP PDE7B UNC50 H2BC12 HPN FAM217B P2RY6 ATPAF2 LAGE3 MANBA MNX1 ZNF296 EXT1 ADAR CALB2 PDPK1 KCNG1 MEST MTHFD2 VPS45 CELSR3 UNC119 ATP6V1E2 OSTCP2 TBCD HAX1 PGD KLF10 ARMCX6 POLR1E ARHGEF19 ZBTB5 MGAT4A KYNU KLC1 UQCRQ OLFM1 SMC4 ZSCAN31 TMEM268 THEM4 ATP5MC1 PAX6 MGST3 PYROXD2 OSBP GPC5 CABLES2 SKIC8 PDHA1 FAM178B TMEM74B GRB7 MSRB1 FAM120C EIF3H PPARGC1A STK35 NMRAL1 ALDH5A1 TMC6 PCK2 RP9 PSAT1 NUDT6 CENPM TMEM192 CDC42EP4 ITPR1 DNLZ GPNMB SMU1 KCTD21 COX5A AKR1B15 PLIN4 PGAP3 H3C8 S100P H3C7 HEXB SOD1 COX15 FIMP1 GNG10 MED19 PSMD5 TSEN15 ACSF2 KATNAL2 SLC16A14 CUEDC1 DCAF10 CNPY2 CXXC5
Column: Data_Sheet_5.XLSX-Low_and_Med_Stringency-SV-BR-1-GM_a_Clinically_Effective_GM-CSF-Secreting_Breast_Cancer_Cell_Line_Expresses_an_Immune_Signature_and_Directly_Activates_CD4_T_Lymphocytes
Caption: remained (Figures S6 and S7 in Supplementary Presentation S1 in Supplementary Material; Data Sheet **S5**)  Genes retained after the low- and medium in silico filtration steps are shown  Click here for additional data file

Genes (334): CENPN LAGE3 UBE2M CNPY2 SPINT2 TMED3 GPS1 MAPK4 HNRNPL CDK5RAP1 HAX1 COA1 RNF19A ACSF2 POLR1E NARS2 UST HEXB H3C8 RPL36A GMDS TESC TRIB3 WARS1 AARD MRPL51 MRPS7 TSR2 DBT NMRAL1 RNASET2 PRDX1 COX7C LGALS3BP POP5 TNPO1 TBCD TIMM10 ARL4A CLNS1A ALDH3B2 TK1 KDELR1 UNC50 KYNU NHERF1 MAN1B1 MSRB2 AZIN1 AKR1C4 DIS3L GRHL2 GATD3 PRDX4 RARS2 SLC2A8 ANAPC11 DNLZ ALDH1B1 TSEN15 MRRF ITPR1 CD83 RSF1 OSGIN1 RFC5 SLC3A2 TMEM9 TMEM268 DOLPP1 INTS4 CDC42SE1 EXOSC3 STEAP4 RHOBTB3 PSAT1 RP9 COL8A1 RABGAP1 IFI30 ATPAF1 SHB INTS7 P4HB TENM4 SLC25A51 MRPS11 SOD1 TALDO1 KAT14 CXXC5 SKIC8 PHGDH KLHL13 TMX2 CKMT1B NDUFA8 CKMT1A GMPPB SEPHS2 ROMO1 PLOD1 PBX3 AKR1C2 TRMT10B TBL1X TMEM238 SCPEP1 PABPC1 ATF6 PIGK DCAF10 SHMT1 APIP PDE8B CPS1 MTARC1 TMEM205 PCCB NOMO1 ALDH3A2 THAP12 AARS1 EIF5 SIVA1 KCTD5 ATP6V0E2 ADAM15 ABITRAM TNFRSF11B NQO1 DDIT3 LRRC26 MGST3 TSPAN4 SYBU DNASE2 CYB561 TSPAN3 SELENBP1 S100P CD163L1 FBXO10 PSMD10 PCNT MTHFD2 SRXN1 DAG1 NDUFA6 NOL3 ASPSCR1 MED19 SEZ6L2 SERPINA5 CAT BOLA3 CYSRT1 TMED4 CGA GPT2 FAF1 ANKRD46 MRPL16 F8A1 EIF3H CNOT11 PAK1 GLMP MED10 PTGES2 MANBA RNF182 CBX2 URM1 ACP2 CNFN GSDMC ZCCHC17 TMEM131 CRABP2 NAA20 ATG3 PDHA1 DGCR6 DPM1 CD79B GAPDH ERP29 PGAP3 PRELID3B OSTCP2 ARPC5L GALK1 DIO2 UBB PAQR4 MSRB1 XPOT PDIA6 NDUFB10 IMPA2 PSMB7 E2F2 INIP ZBTB5 H4C14 OSBP CDC42EP4 TNS3 PYCR1 FOXC1 TFAP2C IFT25 KRT81 SSR4 ACTR1B GRHPR SLC35A2 ZDHHC5 PIR FLAD1 SLC25A10 TMC6 UTP23 ANKRD9 COA5 VWA1 KRT19 SLC6A9 LYRM2 PDCD6 DHCR24 SNRPB2 MAPKAP1 CAP2 EXT1 MKKS ERBB2 NDUFC1 KRT86 ALDOA H4C8 UBE2I HMCES AKR1B10 LYPD3 SLC31A1 TXN NDUFAF3 RAD51C MAL2 PDHB SWI5 OGFOD3 SQSTM1 CENPM UBE2L6 CUEDC1 MIEN1 EEF1A2 KLC1 BLVRB ASS1 GPNMB PITX1 MGAT4A PGD COX5B COX5A CKS1B CNIH1 MED30 ADAR GNG10 MESP1 H2BC11 VPS45 ADGRL1 PXDN EIF4E3 SDHA COXFA4L2 DYNLL2 ATP6AP1 FUCA2 TSKU RAP1GAP SCRG1 ALDH9A1 LRPPRC CD99L2 GLB1 SYNE4 CALCA IGFBP5 BEX1 SUSD2 CDK5RAP2 PRAME FOLR1 UBR5 STX3 ATRAID HACL2 CALB2 AAMDC OSTC TSTD1 GPR37 NDUFA1 TCTN1 ACP1 G6PD CRIP2 IDH1 PDRG1 ZNF467 AIFM1 KIAA2013 MOCOS CENPB SMU1 ALG8 CLP1 PRDX2 UQCRQ TOMM5 H2BC12 ECHS1 SAPCD2 STARD3 MAP7 BRINP1 SLC48A1
Column: Data_Sheet_5.XLSX-Low_and_Med_Stringency-Unnamed_4

Paper: PMC5962696
